Paper: PMC10670100
Gene lists read by software from the paper's tables and supplementary files (Rummagene). Names were converted to human gene symbols, whatever the organism studied; row order is not kept.

Column: curroncol-30-00728.nxml--Gene
Caption: representing 15/36 cases (41.7%). The types and frequencies of specific co-mutations are summarized in **Table 2**  Co-mutations associated with BRAF. Summary of all detected co-mutations associated with BRAF mutationKRASKRAS, EGFRKRAS, METKRAS, PAM2K1KRAS, PIK3CAPIK3CAIDH1FGFR3EGFRESR1GNAQCDH4AKT1, MTORTotal
Genes (8): CDH4, EGFR, ESR1, FGFR3, GNAQ, IDH1, KRAS, PIK3CA
